Paper: PMC12508145
Source: Rummagene, which extracts columns of genes from supplementary tables. Genes are given as human symbols even where the study used another organism, and not in the table's order.

Column: 41467_2025_64005_MOESM1_ESM.pdf-4-BRCA1
Genes (13): SUV39H1 E2F8 KIF2C ATAD2 HELLS KIF18B RRM2 SMC4 MMS22L MCM4 POLD3 BARD1 RAD51AP1

Column: 41467_2025_64005_MOESM1_ESM.pdf-5-KIF18B
Genes (13): HMGB3 POLQ DNMT1 PRKDC KNL1 GINS2 CDC6 CENPF DLGAP5 CENPE KIF20B GINS4 DIAPH3

Column: 41467_2025_64005_MOESM1_ESM.pdf-6-PRKDC
Genes (13): CDCA8 TOP2A INCENP KIF4A EIF2S1 CDKN2C KPNA2 CDC20 ATF5 E2F2 CIT TPX2 MKI67

Column: 41467_2025_64005_MOESM1_ESM.pdf-7-EIF2S1
Genes (13): PBK CKS2 CENPM SNRPB TUBG1 SPC24 AURKB PTTG1 UBE2C CENPA HMGB2 H2AZ1 PCNA

Column: 41467_2025_64005_MOESM3_ESM.xlsx-Sheet1-Unnamed_1
Genes (17): SLC66A3 CIMIP5 YWHAQ CYS1 ROCK2 KLF11 TAF1B KCNF1 PDIA6 NOL10 GRHL1 RRM2 ATP6V1C2 HPCAL1 GREB1 E2F6 ODC1

Column: 41467_2025_64005_MOESM5_ESM.xlsx-2nd_time-Combination-Unnamed_4
Genes (19): KRT9 PRSS3 USF1 PARP1 KRT1 ALB HNRNPA2B1 KRT2 NKX3-1 ZFHX3 KRT17 TBX3 SF1 KRT10 ACACA TFAP4 TARDBP ASAH1 DBT

Column: 41467_2025_64005_MOESM5_ESM.xlsx-2nd_time-T_allele-Unnamed_4
Genes (16): KRT9 DBT TARDBP KRT1 PRSS3 NKX3-1 KRT10 PARP1 DLD TBX3 ACACA KRT2 ZFHX3 ASAH1 HNRNPA2B1 SF1

Column: 41467_2025_64005_MOESM5_ESM.xlsx-2nd_time-A_allele-Unnamed_4
Genes (14): HNRNPA2B1 USF1 TBX3 PARP1 KRT10 KRT2 PRSS3 KRT17 DBT KRT1 TFAP4 ZFHX3 KRT9 ACACA

Column: 41467_2025_64005_MOESM5_ESM.xlsx-1st_time-Combination-Unnamed_4
Genes (68): USF2 H1-5 KRT9 H1-0 ACACA DBT XRCC1 SNU13 DAZAP1 LIG3 RPL23A DKC1 RPL18 MYO1C PDCD11 UBTF NKX3-1 KRT2 HNRNPA2B1 KRT1 TPM1 FBL NHP2 TUBB8 RRP1B USF1 MCCC1 NOP58 MYH14 ALYREF LYAR H1-10 HNRNPM KRT5 MYH11 KRT8 SFPQ TMPO HNRNPA1 NOP56 RPL4 KRT18 NOLC1 HLTF MYL6 TBX3 MYH4 PARP1 HNRNPK H1-4 NOP2 MYBBP1A TARDBP KNOP1 ACTG1 RPL7A TOP1 DDX21 MYH10 KRT14 RBM14 KRT10 RPL34 TPM3 ZFHX3 CP ACTB MYH9

Column: 41467_2025_64005_MOESM5_ESM.xlsx-1st_time-T_allele-Unnamed_4
Genes (64): RPL34 NPM1 MYBBP1A PARP1 HNRNPA1 MYH11 RPL4 KRT2 HLTF XRCC1 KRT8 NOP58 H1-5 MYH9 MYL6 ACTB NKX3-1 RBM14 KRT18 DBT LACTB PDCD11 RPL23A NOP2 TUBB8 HNRNPD GAPDH NOLC1 NOP56 MYH10 TOP1 H1-10 DDX21 TBX3 RPL27 KRT10 TPM3 MYH4 NHP2 RPL7A H1-0 KRT9 CAPZB ALYREF HNRNPM MYO1C LIG3 HNRNPK DKC1 KNOP1 DAZAP1 H1-2 FBL RRP1B LYAR ACTG1 UBTF RPL18 HNRNPA2B1 SNU13 KRT1 TPM1 MYH14 RPS3A

Column: 41467_2025_64005_MOESM5_ESM.xlsx-1st_time-A_allele-Unnamed_4
Genes (29): KRT10 HNRNPA1 TARDBP KRT9 SFPQ DBT H1-4 PARP1 H1-5 MYH10 NKX3-1 HNRNPK CP TBX3 USF2 MCCC1 KRT1 HLTF HNRNPA2B1 DAZAP1 KRT5 TOP1 KRT2 KRT14 KRT8 HNRNPM NOP56 KRT18 MYH9
